Paper: PMC9260735
Source: Rummagene, which extracts columns of genes from supplementary tables. Genes are given as human symbols even where the study used another organism, and not in the table's order.

Column: ol-24-02-13403.nxml--Gene
Caption: (KMT2A) fusion (Fig. 2F), were detected. All somatic missense site mutations are shown in **Table I**  List of all site somatic mutations of the patientKDRCD79BNTRK3PLCG2MLH3KCNT1TYK2CROCCGRIK4DLC1KRT79MLLT10NSD1MSH6NRASHYDINCSMD3CACNA1GCACNA1BRUNX1MLLT1
Genes (21): HYDIN, TYK2, MSH6, CROCC, GRIK4, CSMD3, PLCG2, MLH3, NRAS, DLC1, KCNT1, MLLT1, KDR, MLLT10, NSD1, CD79B, KRT79, CACNA1G, RUNX1, NTRK3, CACNA1B
